Paper: PMC3691117
Source: Rummagene, which extracts columns of genes from supplementary tables. Genes are given as human symbols even where the study used another organism, and not in the table's order.

Column: pone.0069082.pdf-5-Gene_Symbol; pone.0069082.nxml--Unnamed_2
Caption: The 10 genes from the predictor are summarized in **Table 5**  The 10-gene PredictorTMEM97LOCI158402NOGunknownNF-E4CCR3RNF213SRXN1GOLGA8BTAF15
Genes (7): TAF15, GOLGA8B, NOG, TMEM97, CCR3, RNF213, SRXN1
